Source: Rummagene, which extracts columns of genes from supplementary tables. Genes are given as human symbols even where the study used another organism, and not in the table's order.

Genes (81): ATP11C, STK24, DBF4, CLK3, GPC6, HDAC9, SBK1, TMBIM6, PAK1, PTN, FLT3, EGFR, CSNK2A2, PPM1E, PRMT2, ATP6V1B2, TNKS, PPP2R5E, DDIT3, CSNK1D, IL17A, IL13RA2, RRM1, CALM1, PANK4, MAPKAP1, POLK, SCARF1, TFEB, EPHB2, GRK4, SLK, CCND1, PANK1, DHX9, MAP3K6, STK36, PHKA1, HSF1, DUSP10, HSP90AB1, RIOK3, POLA1, MDN1, UCKL1, PPP1R8, GCNT3, ATP6V0D2, CD14, ELP3, MRE11, PACSIN1, SGK3, HTT, EED, SRC, NEK8, HDAC10, AK7, SKP2, MED4, STK32C, IFNA7, DUSP7, TAS2R14, DPYD, MAGED1, PIP5K1B, PAN3, LRP5, SNRNP200, BAP1, CCNA2, PRKDC, PRKCZ, BMX, ATP6V1E2, CHEK1, CHUK, TAS2R3, CD70
Column: oncotarget-04-816-s002.xlsx-Supplementary_Table_1-Unnamed_0
Caption: and sensitizing genes or rescuing genes were also shown (Z score≥3, or Z score≤-3, **Supplementary Table. S1**)

Genes (43): PIK3CD, CDH2, DSTYK, TOP1, DNASE1L3, PRRG1, CDK1, PFKL, AFG3L2, IP6K2, RPS6KB2, POLD1, KLK10, NRP1, RCE1, ACVR1, ADCK5, ABCE1, FES, OBSCN, MAPK8, PARK7, CLK1, CILK1, BUB1B, CAMKK2, PSKH1, LMTK1, ATP13A2, NME7, PRTN3, TTK, PRKG2, CEBPB, MMP11, HSPD1, TBCK, YARS1, ADAMTS3, EEF2, PAK4, PPM1B, TAS2R1
Column: oncotarget-04-816-s002.xlsx-Supplementary_Table_1-Unnamed_3
Caption: and sensitizing genes or rescuing genes were also shown (Z score≥3, or Z score≤-3, **Supplementary Table. S1**)

Paper: PMC3757240
